Paper: PMC11852243
Source: Rummagene, which extracts columns of genes from supplementary tables. Genes are given as human symbols even where the study used another organism, and not in the table's order.

Column: IRNF_47_2465811.nxml-Table_1-Real_time-PCR_primer_sequences
Genes (6): AASS, CASP3, EFHD1, GAPDH, MPC1, MRPL49
